Paper: PMC6893729
Source: Rummagene, which extracts columns of genes from supplementary tables. Genes are given as human symbols even where the study used another organism, and not in the table's order.

Column: viruses-11-01060.nxml--Protein
Caption: many Ly6/uPAR-family proteins is induced by immune-regulated cytokines, including those triggered by viral infections (**Table 2**)  Regulation of Ly6/uPAR expression by cytokines and viral infections 1LY6ALY6CLY6ELYNX1uPARCD59
Genes (11): LYPD2, LY6S, PSCA, LY6E, LY6H, SLURP1, LYNX1, GML, CD59, LY6D, LY6K
